Source: Rummagene, which extracts columns of genes from supplementary tables. Genes are given as human symbols even where the study used another organism, and not in the table's order.

Genes (41): ADH1B ADH1C ADRB2 AKR1B1 AKT1 AR ATP5F1B BAX BCL2 CASP3 CAT CCNA2 CDKN1A CHEK1 ESR1 ESR2 FOS GSK3B HSP90AA1 IL4 MAOB MAPK1 MAPK14 MAPK3 NCOA2 NFKB1 NOS2 NOS3 PDE3A PIK3CG PPARG PRSS1 PRSS3 PTGS1 PTGS2 RELA RXRA SRC TNF TP53 VEGFA
Column: CCADD-20-49.nxml--Unnamed_1
Caption: **2**  Therapeutic targets of Caulis Spatholobi on chronic myeloid leukemiaPTGS2HSP90AA1PTGS1MAPK14ESR1PPARGGSK3BRXRANCOA2NOS2ARRELACCNA2ESR2CHEK1CASP3PIK3CGMAPK1TP53ckd2AKT1ADRB2MAPK3TNFNFKB1PRSS1FOSCDKN1APDE3AVEGFABAXMAOBBCL2NOS3SRCAKR1B1ADH1CcobTCATADH1BPRSS3IL4ATP5F1B

Paper: PMC10641855
